Paper: PMC9489711
Source: Rummagene, which extracts columns of genes from supplementary tables. Genes are given as human symbols even where the study used another organism, and not in the table's order.

Column: 41420_2022_1181_MOESM11_ESM.docx-0-Gene_name
Caption: expression was calculated by the 2-ΔΔCt method. Primer sequences are listed in Supplementary Table **1**  Supplementary Table 1
Genes (8): AR, GAPDH, MMP2, MMP7, MYC, TMPRSS2, TWIST1, ZIC5
